Paper: PMC2804937
Gene lists read by software from the paper's tables and supplementary files (Rummagene). Names were converted to human gene symbols, whatever the organism studied; row order is not kept.

Column: v1.xml-Table_2-A_BRCA1_vs_WT_comparison
Genes (12): SCGB2A2, GJB2, LGALS1, TNS4, CHI3L1, ANXA8, MUC1, SCGB1D2, KLK10, MCM6, SCGB2A1, MUC16

Column: v1.xml-Table_3-A_BRCA1_vs_WT_comparison
Genes (11): NUSAP1, CCNB1, SAA2, TOP2A, SPON1, CD24, THBS1, SORBS1, CSPG4, MELTF, GAS6
